Source: Rummagene, which extracts columns of genes from supplementary tables. Genes are given as human symbols even where the study used another organism, and not in the table's order.

Genes (36): ADAM23, AHCY, BEX1, CBS, COPZ1, DHODH, ENPP2, FADS1, FADS2, IDH1, IFNG, KEAP1, MAPK14, MAPKAP1, MFN2, MGST1, NFS1, NQO1, PARP10, PARP14, PDK4, PGD, PRDX1, SLC25A28, SLC3A2, SMPD1, SOCS1, SRC, SREBF1, TERT, TF, TNFAIP3, TP53, ULK2, USP11, VDR
Column: 41598_2025_Article_11066.nxml-Table_1-DE-FGRS

Paper: PMC12254406
